Paper: PMC4627343
Source: Rummagene, which extracts columns of genes from supplementary tables. Genes are given as human symbols even where the study used another organism, and not in the table's order.

Column: oncotarget-06-17753-s005.xlsx-Sheet1-Pulled-down_upregulated_genes_common_in_2_2_melanoma_cell_lines
Caption: of genes that were ‘pulled-down’ as compared to a negative scrambled control miRNA duplex (Neg-Scr)(**Supp Table 4**)
Genes (939): CXXC1, LRRC14, EFHC1, KCNH6, TRAK1, STX1A, RAPGEFL1, DHRS11, TMEM86B, BRSK1, ROBO3, CSE1L, KYAT1, LYST, TUBG2, MRPS25, CTNS, BLZF1, TONSL, PLCG1, PRR22, ZNF783, CEP85, AMOTL2, MPDZ, FBXL6, FBXO31, DGCR8, RAX2, VAMP1, WDR19, TROAP, STK36, CAD, SEC24B, ARHGEF1, CAPS2, MAPK12, RPL32, NT5DC3, CNTNAP1, NPEPL1, NOP2, D2HGDH, ITPR3, ZMYM3, FNBP4, ZNF860, PLEKHH3, TARBP1, CELSR2, NPDC1, KCNK6, MST1, IFT122, SLC2A3, DDX51, IFFO1, KRTAP21-2, RBPMS, CMKLR2, TUG1, ACAD10, FAM156A, PCMTD2, PAN3, FNIP1, CMTR1, SHANK3, TMEM145, PNCK, CHST12, PARP14, LRP8, E4F1, PRRG4, PIF1, FGFR3, ACSS2, OSBPL7, TTC38, HELZ2, POLR2J3, SNAPC1, CCDC24, USP49, CRCP, TNFRSF25, POMT2, RPL9, PARVB, RAPGEF6, HGS, MAFG, TNFRSF6B, HSF4, DYNC2H1, MRPL57, GLA, GDPD1, PCYOX1, PDP2, ADM, TENT4A, POTEF, PRELID3A, KRABD3, POLR2J2, TIA1, KIF7, CAPRIN2, WHR1, PGAP1, ZBED5, ARAP3, SLC4A7, SNAPC4, CKS2, HSPBAP1, LIN52, PRRC2C, ZNF875, QRICH1, MCHR2, IFRD1, ACADVL, LUC7L3, SLC27A3, KLHL17, SLC25A34, AGAP4, SEPTIN5, FRMD8, EEF1A1, CEP95, MUTYH, SRSF2, HAGHL, MKNK1, KIF22, FOXJ3, SUGP2, LAMA1, TRPC4AP, AP1G2, SRGAP2, RFC4, MAPK8IP3, DENND2B, CRYBA2, TGDS, VPS13B, CTNNB1, MLLT10, POLG, PKD2, MAN1B1, FAM13B, NELFCD, NBPF20, ZNF223, EXOC4, PPM1B, IPO9, RBBP4, ZBTB34, ULK1, NEMP1, ASB1, RHBDF1, TAF1C, CAMK2G, LEMD3, SLC4A3, RAB3IP, DNAJC27, PNN, HIC2, SELENOO, HEMK1, PIDD1, MBOAT1, LMF2, SREBF1, POLG2, GJC1, NFX1, REC8, PLXNA4, ADARB1, PHF11, EZH2, SLC12A9, HERPUD1, ZMAT3, RBCK1, CLK1, ZNF133, HCN3, FAM156B, CBS, TP53BP1, ZNF589, OGA, DENR, CLCN2, UPK3BL1, GPHRB, WDR90, SCRIB, ZNF669, SKIC2, TAF4, ZNF692, POLM, SPATA20, PTBP2, SARS2, ASXL2, CSNK1D, ATXN1, TCAF1, COX19, ILF3, ADPGK, TAF2, HPS4, NRBP2, SLC67A1, SYAP1, ARGLU1, FYN, GOLGA8B, INTS11, PPFIBP1, CDK5RAP3, SPG7, MAN2C1, STAT1, N4BP2, TAGLN, SHCBP1, USP36, STMN3, YOD1, RXRB, NEURL2, MBD6, ANO4, ZNF493, CTSB, KMT2E, UBN2, TBC1D3B, HSCB, CCNO, RHOT2, SH3PXD2A, TRIM66, RTEL1, PXYLP1, SH3GLB2, ASPSCR1, LTO1, DNMT1, CUL9, LAMB2, KDM5B, ALG6, WDR6, WDFY2, TRIM52, DCAF11, NPHP3, RBM5, NBPF3, MICAL1, METTL3, INO80D, NR2C1, LMOD3, MED22, HM13, ANKRD23, PTPRM, PKMYT1, EVI5, LZTR1, TSC2, ZCCHC8, DAGLB, ITGAE, SPEN, PSMA7, ZRANB2, HNRNPA2B1, RPL13, PTAR1, LDLR, NUDT14, RBM33, PLXNA1, WDR27, CDK2, TMEM181, NLGN2, AKR1D1, ZNF514, CES2, DDX17, FAN1, LEP, ALDOB, BTN2A1, TRPM4, PRKAB2, DECR2, OGT, SON, CREBZF, ZMIZ2, DST, GBA2, MRPS21, SRRT, STX16, CGGBP1, TBC1D8, SMG5, MAT2A, TULP4, ANKRD36B, DDB1, TMEM41B, DGKQ, BRD2, SHROOM4, TDRD1, MON2, CCNT2, ATF4, RAD51, DUSP4, LILRB1, NPAS1, STK11IP, ALB, CCNL1, PLEKHH1, SIRAL2, SEMA3E, ACCS, ARHGAP11B, GCN1, LRCH4, CREB1, ZNF682, ATXN1L, ZNF93, USP42, PPP1R12C, TRAF5, PNPLA7, ADAMTS1, ABCC2, HECTD2, FHIP2B, AMT, SLC75A1, ZNF598, MFSD11, CAPN15, DFFB, GPN2, ZNF274, SNTB2, CYB561D1, NBPF10, S100PBP, MDC1, ZBTB20, TYK2, APBB3, ZNF224, SLC5A8, PRRT1, WSB1, EIF5, RPRD1B, GSTK1, STRADA, CCDC93, MSH5, CCDC125, PLXNB1, PHAX, PKD1, ARID2, AGAP6, CBX6, SPSB3, SLC6A8, PIGX, ZNF577, TM2D1, SAT1, TRIM13, SPINT3, ANKRD17, ZNF839, TMEM17, BEST1, PPP2R3A, ETV3, GOLGA6B, TNC, P2RX7, PCED1A, PPM1K, EML3, GSDMB, ZBTB25, CASC3, GGT7, TNK2, DHX30, MIB2, FRMD4A, SLC33A2, ZNF557, NSUN5, ZHX3, CENPT, ZBTB40, ZNF320, CEP250, PCNT, TJAP1, ZFC3H1, LRCH3, ERGIC1, ZNF500, UCKL1, P2RX6, YJU2B, STARD13, DDX11, FNDC3A, NME3, CEP192, SLC23A2, ATXN2L, PCSK7, RAB24, RBBP6, PATE2, AGRN, SYVN1, WDR74, RAB11FIP3, PPP1R16A, ZNF621, FUT6, PAPLN, ZBTB49, GAK, USP32, SUN1, MZF1, LRSAM1, TRMT13, EFEMP2, SPN, SOCS4, ABCC10, PAN2, ELMO3, BMP8B, AASDH, ZBTB5, TFIP11, PRSS53, UQCR10, FBXW9, DMAP1, PON2, TNRC6B, ADNP, SLC4A5, DCAF6, PTCD2, RNMT, MIGA2, COL16A1, CSAD, SVIL, CHTF18, PIGQ, PHLDB1, ATG4B, SEMA4C, TRMT1, NBPF14, SNX1, SPAG9, FRS3, PARP6, VPS16, DMXL2, MCM3AP, ERBB3, ZNF280C, CRYGS, PPP2R2B, WDR91, DCLRE1C, BCS1L, MTA1, KAT2A, PTDSS2, PLCXD1, DCAF8, INPP5E, BRD9, ASB3, DYNC1LI2, SPTBN1, MTCH1, PRP4K, ZNF789, ZZEF1, ALG10B, SSTR2, ANKFY1, MFGE8, STRIP2, TANC1, PDE7A, DIP2C, SGSM2, SF3B1, ICA1L, ASAP1, GNRH1, SYNM, TENT2, ENTPD6, CLASP2, TCERG1, CSNK1G2, ICA1, RNF4, KCTD13, SF1, UBAP2, TUBGCP6, SELENOW, CD46, WDR73, BLOC1S6, RAI1, FAM193B, PI4KA, ATP5F1E, TMEM69, CLCN7, RERE, BSDC1, COLGALT2, ADAM17, TRIM46, ZXDC, PDCD4, RAB17, FZD4, STRA6, PIEZO1, CUEDC1, SPACA6, MBOAT2, MLLT6, POLQ, GOLGA8A, TUB, ZNF10, RHBDD3, SRSF10, CCDC136, NAPB, PASK, CCN1, GOLGB1, ZNF594, ATP2A2, CARD10, GNB3, CLDN15, LTBP3, GALNT3, FCAR, BIRC3, BRD8, TSC1, CASP2, NF1, LILRB3, CAPN5, COL7A1, CLCN6, HOXB5, TNFSF14, HMBOX1, AGAP3, RNF126, DDX55, GABPB2, IL18BP, PDSS1, SCMH1, ZDHHC8, RBM6, CDK20, ZNF518A, ZNF69, RNF213, MCOLN2, DDX31, JARID2, POMT1, USP34, AARS2, EIF2AK4, CDK10, RAD9A, CHKB, CCDC14, RHBDL2, WDR26, HEATR3, RAB12, TCIRG1, ZC3H12C, QSOX2, GTF2A2, ZNF266, LAMA5, LTBP4, TMEM132A, GON4L, GTF3C3, PNISR, WRAP73, CHFR, DIDO1, ANXA11, NAT9, CENATAC, CYTH1, CRYZL1, CBX7, LRIG2, ZNF786, MYH3, TRIM41, UBE2C, HACD4, IL18, SOWAHC, UBXN4, MCL1, RAB26, SNX5, EIF4A2, SNRNP70, CATSPER2, E2F4, UBR4, CSDE1, L3MBTL2, ACAD11, LTB4R, SULT1A2, RBM12B, FBXO38, TOP3B, NPAS2, PLA2G2D, CEP152, NAA16, ZNF626, PLEKHG4, WASHC1, KIFC2, FBXO44, NPHP4, TRABD, HSPA12A, CDK5RAP2, ARHGAP24, CLK2, TNRC6A, ST3GAL6, ECHDC2, EXOC7, GGA1, CLIP4, PNPT1, NXNL1, PLEC, NAGLU, SLC27A1, TMEM87A, CERS5, MRI1, DEF8, ZFYVE26, CSPP1, ANKRD30B, NFKBIZ, MKRN3, CYTH2, PIGM, CENPE, SRRM2, ATP2B4, POFUT2, FANCD2, RPLP0, LSS, COL4A5, LIME1, SPRY4, ZFYVE16, HNRNPDL, TDP1, GALK2, RABGGTB, BTBD3, EYA3, THBS3, EVC, DHX9, TAF6L, SLC71A2, GALT, KNTC1, ZNF26, SLC25A37, TMEM175, CUL2, ZNF573, PLA2G4B, WDR35, NKTR, CPAP, CHKA, ANKRD10, GGA3, RPL10A, EID3, MTMR10, PARP10, SETDB1, HEXD, ZNF600, SMN1, SLC9A5, ALG8, PRICKLE2, MNT, TRAF4, PILRB, SLC2A11, STK25, HNRNPU, TTC31, TMEM44, ANKRD44, RNF216, SRSF6, CPSF1, TRA2A, EID2B, NEK8, DTX2, CEP72, TRIM38, ZNF483, ENO2, UNKL, PGGHG, DPP7, GABBR1, PGAP3, PITPNM1, ABCC5, SLC9A8, TMEM156, ITPRID2, MAGT1, MBTD1, CHRNA5, NUP85, NOL8, TCF25, PTGR2, PIP4K2B, SS18L1, AKAP17A, ANKRD11, MIGA1, CRAMP1, FCGR3A, DRC4, RAB40C, DDX39A, ANKRD20A1, GLI4, KLHL28, IDH3G, PRPF3, RASSF6, TNFRSF14, DMWD, DTWD2, ZNF337, BIN3, ZNF7, EXO5, ABL2, ENOSF1, FCSK, PGS1, SULT1A1, ARHGAP33, MOV10, PCGF2, QTRT1, TNFSF15, RPS29, GAD1, SGSH, WDR37, ZNF264, FASTKD3, PHKA2, SLC25A16, BRPF3, BTAF1, PPP4R1, DENND4B, P3H1, ATP6V0A1, FASTK, SULT1A3, NSMF, PLXNA3, MCOLN3, MBD1, NXF1, BEX3, ZMYND8, FOS, LGALS3, P2RY11, NISCH, LETMD1, STAT2, TPCN2, ANKZF1, MAFF, DUSP28, XTBD1, MYO3B, FANCL, SLTM, MAMDC4, RRBP1, SULT1A4, SFI1, ZNF160, MC1R, TRPT1, PAXIP1, GORAB, GOLGA3, EIF3A, FANCG, ATG10, ZNF512B, ENO3, METTL21A, FASTKD4, DOP1B, DNAJC30, LUZP1, PPFIA4, IGF2BP2, ZNF700, CPNE8, ZFP36L2, VANGL2, ZNF562, TMEM39B, ARFGAP1, PCDHB9, USPL1, COG3, SIK3, TNPO2, AKAP11, HEATR5A, PLIN5, AKAP13, LPAR2, MYLIP, PAQR6, SLC25A29, LUC7L, BANP, RALGAPA1, MTMR11, CABIN1, ZNF652, SLC7A6, RFX7, METTL17, SLC25A36, PRAME, RBM3, NGDN, ASAP2, AP4B1, ZNF526, PRRC2B, SLC26A6, UBR5, ZBTB48, ZNF195
